Paper: PMC11805418
Source: Rummagene, which extracts columns of genes from supplementary tables. Genes are given as human symbols even where the study used another organism, and not in the table's order.

Column: ppat.1012916.s002.xlsx-UMAP_P_Values-gene
Genes (65): HBA1, CDC25A, TYMP, ARL11, RIBC1, AUNIP, XAF1, RBCK1, DEPDC1, UBE2L6, IFI44, DLX4, CHAC1, HBB, TSPAN6, EXO1, SENP8, DGLUCY, PBK, PARS2, ZNF10, IFI16, PLA2G2C, SPTY2D1, HAL, PHETA1, PSME2, IL10, SAPCD2, CENPW, SAMD9L, IFI6, CD93, IFI44L, ARSJ, CNDP2, AP1M1, BCAS1, PSMB2, PDCD1LG2, GPRASP3, RPL21, GATM, TRO, PSME1, MRPS12, SPC25, USP18, LY6E, EFNB2, UHRF1, MCM10, PHF21A, ADAM23, SMIM24, KIF14, SAMD15, STAT1, CLDN2, HMMR, PHF19, ARMCX2, EZH2, ISG15, HBA2
